Paper: PMC9297641 (part 2 of 92)
Source: Rummagene, which extracts columns of genes from supplementary tables. Genes are given as human symbols even where the study used another organism, and not in the table's order.

Column: 12920_2022_1306_MOESM3_ESM.xlsx-GO_gene_sets_used_in_the_GSEA-Unnamed_4
Caption: Additional file 3. GO and KEGG gene sets used in the GSEA
Genes (2142): SIRT3, WTIP, TRDN, CCL2, CMTM7, B3GNT6, ACSL1, CSRP1, CA5B, STAT1, TRAP1, YAP1, HACL2, AP1M2, ABCA4, GABRG2, MYOD1, SPRY3, GATA1, ARIH2, IL27, MAP3K9, KCNK18, EMP2, GP1BA, MYO7A, RASGRP4, CORO2B, PDLIM5, APOL4, GNB3, WDR3, PLA2G4E, GAPDH, POLR3F, XRRA1, DGKG, ARPC3, ADH6, G6PD, MAEA, PACSIN3, DOCK2, ATP2B3, CCR6, KLRG1, MLH3, GRIN1, COL1A2, STK11, TNFSF13B, CTBP1, TRIM9, CENPF, TCF4, SATB2, ADAM10, NR0B1, PIGB, POLD3, MBNL2, EGF, CCR4, ALDH1L2, HADHA, NUDT4, P2RX2, AKR1A1, CATSPER2, MAFB, NMNAT2, CLIC1, SLC35C1, CLCN3, PRDX4, EDN2, ECE1, PABIR1, GNAI3, ATP7B, CDH11, MCM2, SPRY2, NDUFA11, DMD, CHM, TICAM1, FAM111A, LAMB3, IFNG, TBX6, CHRNG, EIF2B1, SASH1, OPN3, ERH, BASP1, NSMCE1, GNB1, TRIM13, PPP3CA, PIK3AP1, HMGA1, ABHD2, MUC12, AKR1D1, TRIM71, GNA14, TLR7, IL24, RAB10, ITCH, SESN3, EZH2, CLK1, PIGN, ALOXE3, CDKN3, TOPORS, MST1, TNRC6B, CRAT, SCNN1G, KRT6A, SLC9A8, PLOD2, DGUOK, ABCB6, CHRM3, IBTK, DDC, CACNG3, FCGR2A, NEK6, RAB21, RDH13, SYNCRIP, STMN2, TNFAIP3, PRNP, AIP, DDX17, IL31RA, B4GALT1, POLA2, PRICKLE1, ARSA, FRMD4B, CTSE, SDSL, CTHRC1, KCNMA1, LEPROTL1, COPE, ST6GALNAC2, CTNS, LIMS1, DNASE1L3, BCOR, REEP1, HS6ST1, TFAP2A, CDKN1A, RPTN, DSG1, GABRD, ZMYND11, USPL1, XRCC4, FRS2, CDSN, ERCC8, SGCG, SIX5, MYO1A, PPIH, RPP40, ENPP1, P2RX4, EHD1, LPIN1, ALOX15B, PACS1, CTTN, ZMYND8, HIPK3, TNFRSF13C, DNAJC19, DNAJB11, CAMTA2, JAK3, DACT2, STXBP5, CSE1L, HTR2C, ADAM8, LYPLA2, MOSPD2, RPL11, AP2B1, IFT122, CRIP1, MLLT11, TXNDC9, ADAMTS13, CCT7, ARID1B, ABCG8, SEC24C, CCND1, TBL3, CNR1, CYP1B1, ALKBH2, HACE1, CTBP2, CDKN2A, SLC26A1, SLC17A3, DSCAM, FBXO5, RPSA, AP3B1, PAPOLA, CLDN3, SMG6, ADCY7, RASGRP2, FASLG, SLC27A5, JAG1, RPL10L, SOX6, SOX4, CDH6, CDKN1C, TEX261, CTNNA1, GRN, ENO2, ZWINT, COX6A1, NME6, SMAD4, FGL1, SIN3B, KRAS, ELK4, CBX3, CLCNKB, IL1B, VKORC1L1, PARP1, UPRT, USP18, COXFA4, ESCO1, TAS2R39, SEC24B, ABCD1, FBLN5, PDHX, SEMA3A, GPHN, NOTCH1, ASAH1, ATXN2, OCRL, SNF8, RGS14, SLC25A17, CSH2, OLIG2, DZIP1L, IL7, VPS4A, USP19, NUDT21, NPM2, ZC3H3, ALOX5, MBTPS2, ARMC9, NUP35, ASCC3, FBP1, TXNRD2, TMC6, SERINC3, TINF2, LHX4, ALDH7A1, SLC25A1, PSMB8, SLC30A8, STX16, FLCN, ZBTB20, COX6B2, DVL2, LTBP4, RGS19, COL4A1, CNTNAP1, FCHO2, DBF4, C19orf12, NEK10, CNOT1, CAMK2B, C1QTNF3, OPTN, RPL35, NDUFA1, LARS2, CTSS, COX7B, MERTK, ATM, SPRED1, ARID2, AHR, CSK, AMDHD1, MLX, RIGI, FAM20C, PCSK9, FOXC2, AP3D1, MORC2, HMG20A, SPAG5, FAF1, AMMECR1, PIGG, CYP19A1, POLR1C, PTGES3, SLC7A9, DYNLL2, UBR1, PEX5, CDK5, PDCD10, LHX1, PINK1, CHD7, RBPJ, DNHD1, PGM3, OR52R1, FANCL, DOCK11, UCP2, PDPN, HLA-DOA, DHCR24, GALNT3, CPLX1, KIF22, CCBE1, CLCN7, MEGF8, PEMT, NFAM1, MYO5B, PRKCD, ZNF41, CENPA, IQSEC2, CLIP2, NTNG1, U2AF2, RAMP2, OSBPL8, SMARCE1, IFITM3, DFFB, PLK4, STXBP2, ADCY3, CEP63, KCNQ1, PGRMC2, SCRIB, ATAD3A, LILRB2, NUDC, DCTD, FTSJ3, CTNNA2, NFKB2, MOGAT1, LEMD2, NDUFS1, CHMP4B, BSCL2, CYB5R3, TJP3, GPR119, LETM2, AP1S1, AGER, DPP3, CPXM2, LCAT, FOXC1, WNT10A, AP2M1, SLC26A2, HEXIM1, PSEN1, FGF2, ARFGEF2, PDIA5, B3GAT3, CTDSP2, DNAH17, ADD2, EEF1A2, TBCD, ETFA, DPY19L3, ABCA8, RAC1, BAP1, SCGN, RAB32, BRD8, WDR81, SF3B2, PLCG2, ERCC5, CHD1, ALG14, GNS, KLF2, PDHB, SMUG1, FARP1, CYP27A1, HPD, ACTR1A, NOSTRIN, UBE4B, CYP1A2, LRP1, SCN10A, PWP1, DHX30, PYHIN1, DLAT, FOS, PAICS, SYT9, CYP4F8, GDAP1, MCEE, MAN1B1, MFN2, AKAP11, CNGA3, NUDT3, AGR2, MRAP, CIITA, DHCR7, CTSG, HESX1, AGPAT2, PEX14, TNK2, PIGA, CARD8, CYLD, RPP38, ERBB3, ADPRH, WASF3, GNAS, ANAPC10, CD55, SPRY4, CLPTM1, DUS4L, BBS12, ACADVL, SLC6A8, CYP7A1, OLIG3, NEFH, PRKACB, EXT1, STK25, ARPC1B, ALG9, CHI3L1, SLAMF6, KIR2DS2, STX12, PTEN, CTCF, UROS, CDK2, POLA1, CNNM2, OIP5, TMEM107, TBK1, B4GALT7, ITPR3, DTYMK, COX6B1, TUSC2, CPT1A, DEDD2, GNAO1, TGOLN2, EXOSC6, POR, YME1L1, STT3A, ATXN10, PLA2G4B, MTPN, PHGDH, MGP, HSPD1, RASA4, SLC25A13, ANP32B, CREBBP, MAPDA, BCL11B, C1QTNF1, MALT1, ARL13B, DHODH, PDCD4, PLD4, CSNK1D, NUBP2, ALMS1, DLG4, TMED10, MORF4L1, RPA4, NEK7, GAS6, ALOX12, POLR3A, C12orf57, DDIT3, MGRN1, CHEK2, CDKN1B, IVNS1ABP, CETN2, EMILIN1, ABCB4, ARMC5, ACMSD, DKC1, METAP2, YWHAQ, UHMK1, ARL8A, MTHFD1, ADRB2, MMAB, BCAP31, JSRP1, EIF4EBP1, CD200R1, STAG2, ATN1, OXER1, CKS2, IL6ST, FANCE, PTP4A3, PDSS2, DNM2, SLC15A4, RAB31, COL11A2, HDAC1, DDB1, LAMA2, CHKB, SMPDL3A, HOXB3, ADH4, DLG2, GAA, ARL4A, ATP8A1, TIPE1, NPFFR2, FBN2, RCL1, SF3B1, AKT1, PRF1, RFT1, TMEM115, HOXD13, TCF3, PIK3R5, PEX12, EPHX2, BRF1, NEK9, VTI1A, COPS8, DHX16, ZBTB1, MRPS30, KEAP1, EP300, DNAL1, OTOP1, IQSEC1, DDAH2, CP, GDF11, SBDS, ABCC4, HSP90AB1, WFIKKN1, CLCNKA, RB1, AP4M1, NDUFS4, HYLS1, ENO3, C1R, VTI1B, ATG7, KATNB1, NODAL, EPOR, AASS, PPP1R13L, SLC27A4, GCDH, EIF2AK3, MN1, RFXAP, PRPF19, MYBPC3, FOXF1, AEBP2, FES, ARFRP1, HSPG2, ERBB4, CDAN1, EPHB2, FGFR3, MEF2B, TSPYL1, DSG4, FGB, BLOC1S3, AP3S2, MMP14, NFE2L2, ZNF197, DHRS2, CTDSPL, IQGAP2, EEF1A1, CDIPT, HPSE, SURF1, RTN3, AGTPBP1, GRAP, HDAC5, MTMR14, PTPN22, ARL4C, SH2D3C, NCF2, CNN1, HES5, NBN, LARP7, PRKACG, MLC1, DDX52, DEFB1, SERPINF1, DAPK1, CXCL1, FKRP, TRIM28, PPP2R2B, KIT, KLC3, IL1RAPL1, CHRNA3, RPGR, RBM10, DPYSL3, RPL35A, YAF2, ARX, HLA-B, NUTF2, ATP13A2, GLG1, NFKB1, DLD, SDHB, INSR, CDKN2D, TIMM23, RPL15, RBMX, DBN1, IGF2BP3, TP53, UPB1, APOF, PLAU, CASK, CR1, MYH7, NUP205, GRIK5, WDR37, DMC1, CMA1, FZD10, CNP, GSC, SKI, EPHB4, E2F3, TIRAP, C6, SEMA6C, CFH, RUVBL2, GABBR1, ZNF274, FTL, GLMN, MYH11, STAMBP, MCL1, P2RY12, FANCA, TRIM6, RAF1, POMT1, NEBL, SRRM1, COL6A1, STUB1, MTHFS, ADK, TRIOBP, FBXO32, CDH7, RBM7, LDB3, RPS4Y2, SEMA3C, SEC23A, DGKA, YKT6, ACTRT1, EIF1B, TLR6, SNX5, TRIP4, CKS1B, SPTLC1, CSNK1A1, COX11, EDN1, DNAJB8, TNNI2, ANAPC1, CETP, APOBEC3D, COL8A2, SARS2, RAMP1, CYP11A1, DNAJB4, SPINT2, ADCY1, ACTR2, DACH1, PAXIP1, ATXN1, USP7, ATRX, CNGB1, DRD5, FCER1A, NDUFA13, FLNA, PGRMC1, KDELR1, RC3H1, CLEC14A, SCAMP2, DAG1, UBE2C, CYP51A1, BET1, FCER2, CYFIP1, CRY1, MCOLN1, RRAS2, DEFA1, PDE6H, CACNA1H, CHN1, F9, GFPT1, MICA, MSI2, FSTL1, SLC25A20, SMAD6, PDGFRB, GATA2, CX3CR1, CNKSR3, NET1, EME2, TBL2, PIWIL4, TRDMT1, OR51A7, SYNPO, AGRP, DDX41, DNAH5, EID2B, GRB2, TOB1, IDUA, RUNX2, ADAMTS6, TRIM37, FASN, CYCS, ABCC9, GM2A, SQSTM1, CHD3, CPT2, ABCD2, STARD3, COX15, ATP8B1, CCR5, F7, GJC1, TCF23, CHRNA4, MGAT4A, COX5B, SPAG1, TLK2, APC, PROP1, PHACTR1, CNOT2, CPT1C, GADD45G, TCIRG1, RPL5, ISCA2, GPR21, PPARG, LYST, CAPN10, IPO7, RCC1, CPSF4, PKIG, IFITM5, TAF5L, ABCA3, BRMS1, TEK, APOBEC2, CHST13, DRD3, EPB41L3, CCR7, LIAS, MTHFD2, TARDBP, YY1, POLE, FARS2, FASTKD2, CSHL1, BTBD9, HCST, TRAF7, TRIM32, CGA, ADRA1A, MDK, PRDX3, NOD1, CYP4A11, PPP1R13B, CPSF6, GCLM, PKD1, BAIAP2, SLC25A4, NDUFB3, UGT2B11, SYCP2, POLG, SLC19A2, SLC7A7, TXN2, AIF1, AIPL1, AHSA1, MFSD8, DAPK3, TESK2, SLC27A2, TUFM, STAT4, CES1, KIF3A, MID2, PRRT2, CSF1R, GUCA1A, ABCC2, DTX3L, SCAMP3, SACM1L, TRPV3, LRPPRC, TRIB1, SPIB, CIRBP, COL11A1, ARV1, IQCB1, AGL, CPLX2, DUSP10, MAT2A, TRAK1, POSTN, ANXA1, TMEM43, GNA11, AP4B1, PEX10, CHD8, GADD45A, EMD, CD19, COL9A1, NCKAP1, EDNRB, GANAB, PPP2R5D, HIF1A, RELN, PIGW, CD300LF, PLK3, LILRA2, SPTBN4, CEPT1, LEO1, FOXM1, GALK2, SLC24A2, TSC22D3, RAB3C, TTBK2, STAM2, SLC25A30, USP51, HBEGF, ESR1, DGKQ, PGAM2, HPGD, ERCC3, ALAD, PROC, KHDRBS1, RAPSN, BCS1L, DUT, RASA3, CTNNB1, PPP4R2, STK39, MAPRE2, RANBP9, PGLYRP2, CTLA4, MAF, CEBPG, SNX13, NXF1, FEM1B, IGF1R, ZNHIT1, COX10, KCNIP2, CDK4, RNF139, NDUFAF1, SCN9A, FRG1, GATA5, VAV3, MAX, EFHC1, PAIP1, ADSL, TPM2, NOBOX, CD28, TM9SF1, DDB2, DCN, NID1, CYP2R1, PTPN23, C14orf39, ACOT2, CRY2, CLDN16, GTF2F1, SCAP, WASF2, AHSG, DNMT1, FCRL3, CFI, MDM2, SNRPN, POMT2, CPS1, BOP1, HLA-C, PDGFB, NOXO1, RHOA, ZC3H11D, EHMT2, CFDP1, GJE1, GJA5, GRINA, MRPL28, COL2A1, NLRP3, LIPH, FLOT1, CLYBL, VHL, SPG7, JDP2, G3BP1, CARM1, HAX1, CDC50B, ZNF675, SLC12A2, DNAJA2, PPP1R15A, NDUFS7, DPEP1, SV2C, PDCD6IP, ATF6, NES, IL2RA, FOXP1, ARPC4, THRA, ADH1B, TSPAN5, VANGL1, TREH, REEP3, SEC23IP, EPHB1, RBCK1, PLP1, F2RL1, HS6ST3, ABHD12, SNRPB, DLC1, WDHD1, IGFBPL1, CYP1A1, ABCA2, FAM107A, RPL39L, RBM5, DCTN1, NISCH, CEACAM8, CNTFR, FCGR2B, SMC4, LMBR1, PLCB1, DPAGT1, HDAC2, SLC27A3, EGR1, FXR1, PRPF8, FKBP8, MRPL3, C20orf173, CDK6, GATA4, LRP5, PTPN11, ATP1A1, XRCC2, DSC2, MSH2, TMC2, WT1, DCC, ABCA1, STARD10, PHF6, CEBPA, CLCN2, UNC13A, SLC2A1, PACSIN2, ANXA11, ARPC5, ABCA7, RRAGA, OS9, DBI, SPINK5, OLIG1, HLA-A, E2F7, NUMA1, GSTA5, ATP6V1E1, CDKN2B, SRP54, ABRA, NIN, NDE1, CREB3, SYNE1, FANCM, DIP2A, KCNMB3, DAB2, POLQ, LRG1, ABL1, NF2, COL1A1, MAGEL2, CCM2, CLDN19, BPNT1, C11orf65, STAG3, GAD1, GUCY2D, ZNF365, WDR5, AAAS, UTS2, ADCY8, TBC1D24, PTTG2, GIMAP7, E2F1, FAH, CSPG4, CACNA2D4, ERLIN2, CLIC2, SLC31A1, NCBP2, ADORA1, GTF2H5, PRMT3, SLC25A25, MAG, CALCOCO2, AKAP9, DNAL4, PRDM7, FIP1L1, ETV2, TNNT2, GSK3A, SDHA, THBD, COX4I1, UST, SF3A3, TTN, WNT3, SEC61B, IGF2BP2, DUSP1, TANK, HSF2BP, RAPGEF3, CYP27B1, ARPC2, FGFR4, DEAF1, DGCR6, GNRH1, GYG1, HSD11B2, FOXE1, ERCC6, EIF1, FBXO31, SH2B1, HDAC6, EPHA1, TCERG1, HEY1, KCNE3, FCER1G, LIG3, RASIP1, PAQR7, KCNB1, STAG1, PADI2, PDYN, TGM1, SIRT2, FBXO27, LANCL1, PRAF2, FGR, CLASP2, NOXA1, GSTO2, TREX1, KCND3, NUDT6, NPHP1, ATP6AP2, ERGIC1, POLK, TTC8, AIFM1, HSD11B1, ARL6IP1, MYL9, GNB5, EDARADD, GBA1, KCNK9, BCL10, HDAC8, MAD2L2, CMTM5, EXOSC2, HSPB6, NDP, AKT3, TPP1, XYLT1, GSTM2, EXOC7, MATR3, PCYT1A, DMPK, SLC12A7, COL5A1, SHOC2, CTSC, GLI3, HCN4, NIPBL, GABARAP, PDE6G, OLFM4, BUB3, EIF2S1, OLFM1, PPP2CA, DGCR8, SRA1, KIF23, MAP3K2, F2R, APBB3, CTSL, ACTR3, FAP, NHS, ADPRHL1, CRH, WDR45, SLC43A2, NUP50, MEIS2, CD160, RNF157, TMEM67, DR1, ASXL1, CLTC, MGLL, ERCC2, HLA-DRA, PTK2B, C3, AP2S1, AKR1C4, EGLN3, XRCC6, DKK1, FRY, SLC13A4, TPM3, DPYD, ACAD9, MSLN, RCBTB2, MRPS31, EEF2, MECP2, SCN5A, TUBGCP2, G6PC1, SCN1B, LAMA1, EVC, SOX18, ATP6V1G3, NSD1, DDX5, DRD4, SLC38A2, C1QTNF4, GRK1, PCNA, IFI30, F11, RDH10, SORBS1, SLFN13, CACNG4, LSM6, TBCE, SDCCAG8, TNXB, NUS1, KTI12, EMG1, ADRM1, EXTL3, CYP11B2, MPHOSPH6, STIM1, CNN2, ZMPSTE24, CNTNAP2, SMAD3, HSPH1, BRD1, SH3RF2, NCOA2, SLC39A12, MANBA, CREB1, DLX1, NEU3, LRRC32, CHMP2B, SLC4A1, ANGPT1, PREB, ADRA2B, TRAF3IP2, FKBP10, COBL, CDH9, CASP8, COL13A1, UNC93B1, MYL2, METAP1, COMT, HMGA2, SORBS3, RET, EXT2, RNF113A, GPR83, WDR48, MAP4K5, VAMP1, BAZ2A, EPHB3, PPIE, DMXL2, DLL1, GRIN3B, COL12A1, AP3M2, GPC4, SIGLEC7, NPHP4, ACSL4, SLC37A4, NOVA2, GGA3, LIF, MAPK15, ROPN1B, SMNDC1, TKT, TNPO2, EPHA4, ADCY6, KCNJ10, COPS6, TBC1D20, RNF168, ECD, PDE4D, SOCS4, RAI1, GGT1, COPS5, USP16, ACOT12, PMP22, SMC2, CR2, PEX5L, GEMIN5, RPS24, VDR, PIGK, MGAT2, RAPGEF4, STT3B, CCR9, AMBP, SAMD8, MMP24, CCT5, CACNA1A, SEC63, PMM2, TMOD4, LMX1B, FXN, HYOU1, DDHD2, VPS35, PDE1A, RPP30, TBX15, WDR35, TMEM106A, PIK3CD, FGL2, EIF4G1, AP2A1, CCL27, RPS19, KIF2C, PTPRU, ACSL3, RNF41, EFNA4, SLITRK4, MEFV, DHRS4, AFG3L2, EDAR, MAP4K1, EGFLAM, DNM1L, NHERF1, ABCC5, TOR1A, AP1G1, ELAVL1, GIPC1, NPC2, GLYCTK, IGSF11, ADRA2C, PSMD14, NDUFB11, KIF1C, AKAP13, BRD4, DUSP6, MMD, TGFBR2, CPNE9, SEMA4D, BIN1, PHB2, FUT7, ADARB2, CSNK2B, PIGY, CORO1A, EPS8, SYNE2, DNAH8, CYBB, DAXX, SMPD1, CENPE, REEP6, EIF2S3, AXIN1, BMPR1A, MKNK2, FKBP1B, GATA3, ATF2, PSENEN, CEL, ACIN1, PLAA, ABCA5, CHD4, SRCAP, KIF20A, HCCS, RAMP3, TDRD9, GATM, NUDT5, PPARGC1B, CYP2C8, NFIX, TMED2, RAD51AP1, MED12, MMP1, CNTN4, DDX11, APOBEC3A, MS4A1, PRDM5, TAF13, POLR3C, CDK9, CETN1, LZTFL1, NFAT5, IRAK3, CHML, GPC6, SLC2A6, FZD2, AGTR2, GPX6, SDS, GFM2, FSTL3, ALG3, ITGB4, COL4A2, CRABP2, SNRPE, SLC40A1, ATR, PARP3, MUSK, MCC, CHKA, UBE2J2, MBOAT2, TNPO3, PODN, CD96, ERN1, DDX6, DYNC2H1, PDCD7, ADRA1D, CHEK1, RPIA, DHX9, ABI2, ACACB, SLCO1B1, PSMC3IP, EPN2, AEBP1, EFNA1, TERT, ALAS2, ENO1, NNT, FOXF2, ZSCAN4, CD226, IFIH1, UNC13D, MYH3, UCHL1, PCYT2, CDH15, OPN5, MTRR, WARS2, CISH, PIAS3, CYP8B1, SLC33A2, NPC1L1, ATP7A, NQO1, GOT2, COMMD1, ERCC4, PRMT5, TMC1, DIO3, BATF, TIMM44, CCT2, CTSB, GDF5, TACC3, CDCA5, WFS1, PPP2R3B, CTDP1, EPB42, ZIC2, TCEAL2, BLTP1, FYN, NPM1, NLGN1, GABRA2, OR52J3, FAHD2B, PARP2, VAT1, KCNH2, CIB2, KISS1R, TRAPPC2, CTSK, MAGED2, SLC35A1, FCN2, LILRB1, SHH, SOX30, CTRC, BCL2L11, IL7R, B3GALT6, RER1, SDHC, GALNT6, PEX11B, DLX2, GNLY, DHX36, TIMM17A, FLNB, KCNMB2, B3GNT3, NEB, PIGQ, CTSH, EIF2AK2, AHCYL1, DVL3, UROD, DOCK7, CHAF1A, OCIAD2, UBA2, SLCO2A1, RYR2, WAS, INPPL1, WDR4, SLC25A15, LILRB4, FBXO22, NPTN, CHSY1, PADI4, GPR34, STRAP, FABP5, FANCD2, GNPDA2, FGF13, LIMK1, FER, MGAT4B, MVK, MPZ, AVIL, BCKDK, PSTPIP1, IMMT, AMFR, BUB1B, AKR1B1, MYBBP1A, NME7, TMEM127, B3GALNT2, GNPDA1, GPNMB, HMG20B, ALS2, CEP250, ETFDH, CPEB2, TBX3, LBR, USP8, PSME3, MYO1F, NR2F6, FGA, LRRK2, COL10A1, CDK3, IL12A, IFT54, BATF2, DUSP3, CMKLR1, COX17, TOMM40, FBN1, COL4A3, PDCD6, ADCY2, HLA-DRB1, CD274, GNA13, HLA-E, SF3B4, DNASE1L1, WNT7A, SHE, GCH1, EBI3, CIB1, CSH1, CD2BP2, VAMP5, DUSP18, SLC35D2, OFD1, PGLYRP3, SLC30A7, HEY2, STX6, ATP6V1A, PNKP, SYNPO2, GFI1, CLTB, SRGAP2, EVI5L, FST, WWP2, EMB, ACO2, ARFGEF1, ESM1, DNAJB6, MSH6, IGF1, SDHD, CHGA, CNR2, RAB12, STXBP6, CLTA, KCNK1, ESD, DCTN2, GPR161, DNAJC13, RAB35, DCUN1D4, CDO1, APPBP2, XRN2, SOSTDC1, TWIST1, TNFRSF21, IRF6, GNAT1, OR5AS1, MCRS1, CCR1, TAF6L, MYH6, RASGRP1, DDX3X, CHRNE, HTR3C, SLC44A1, FBLN1, POT1, ACOT7, ADRA2A, MAPK14, ANKRD11, GABARAPL2, SEC23B, HUWE1, PAK3, ACP5, CD3E, RIPK3, ZNF513, VASH1, ERBB2, PQBP1, NR3C1, CCDC22, CAMSAP1, CFL2, GLA, TRUB1, HMGB2, EIF4A2, PRKAR1A, ETV5, PROCA1, CHST6, HBM, DUSP14, GRIA3, CLN8, SLC36A4, ZNF689, GPR176, NDRG1, SMO, OSBPL5, CCT4, IRS2, TFG, SLU7, GALK1, CHRNA2, KIDINS220, COL17A1, AAK1, DYSF, ADAMTS10, CHERP, MFAP5, ATXN3, ADH5, DYNC1H1, NSUN2, TAF1L, SLC29A4, SPRY1, GCLC, JRK, TGFBR1, EDA, PNPO, USP39, HNF4A, GJB1, UBE3B, LMNA, PLEKHA7, SAE1, GK, RIT1, BICD2, ETS1, THEM4, SLC35D1, ELOVL4, TRPV6, DCK, TAAR9, DNASE1, KRTAP12-2, VCP, RABEPK, TUBGCP3, DHRS9, AKT2, CATSPER1, PASK, SULF1, FAS, VPS13C, NPHP3, CEBPB, CDH16, GAS2L2, JAK2, ATP6V0A2, MYO3B, SSX2IP, SLC7A8, TRAT1, SIRT1, BGN, SRY, KPTN, PLCB4, CXCR6, PIGL, ADCYAP1, RAC3, SBF2, TRAIP, CLCN4, KIF3B, SLCO2B1, GHSR, OTOF, RBM14, LYPLA1, EREG, SLC26A8, HSCB, BLCAP, GSN, BRAF, COL4A4, TRPM4, HMGB1, ENG, CLDN4, ANK1, VKORC1, CCL26, KCTD6, CHRNA7, SH2D3A, MC1R, CITED2, CRK, CRHR1, APCDD1, RNASEH2A, AKAP8, AATF, SLC2A14, RBBP8, DSP, PPIF, CD300A, TGIF1, DHFR, C1QL1, ST6GALNAC6, IPMK, PMVK, INPP5D, POLG2, NOG, UBE2E3, MSR1, TXNIP, CHUK, PIK3CA, GAS2L1, DNAJB2, PTDSS1, CDK7, CFTR, PDIA6, TOB2, MAPT, GLRX5, CYP17A1, INTS1, ENSA, TIMM17B, TMOD3, DDT, DCT, EXOSC8, STAT3, TBX21, SLC5A8, IL6, IPO8, ZFP90, SNW1, SIN3A, FGF1, BCAS2, POPDC1, FEN1, KLB, PARD3B, ACAA2, EME1, VSIG1, ADORA2A, GRIN2A, CKB, MRPS28, SLC25A24, TK2, SERF2, FARSB, HMBS, USH1G, CRKL, INPP5F, ARL6IP5, CEP152, TOE1, DCP2, EGR2, PSMA2, ADD1, KCNAB2, ZDHHC20, ECM1, CRYZ, ACTN2, HPRT1, TPPP, CLCN5, TSPAN32, CANT1, CYP4B1, TRPV4, FREM2, RP9, FKBP1A, DSC1, DYM, CPNE4, CRYM, SPON1, CHAT, CRHBP, CLEC3A, HEXB, SEMA6B, ATP9A, ADAR, SF3A1, VPS37A, EGLN2, STOM, RAB3GAP1, PLXNC1, OSBPL7, ST6GALNAC3, PEX1, SAP18, IRAK4, GMPPA, CTH, PARK7, PCGF3, ZFPM1, NUP107, CYP26A1, RPS6KA3, COQ2, SLC9A6, RNPS1, ZSWIM6, ADCY9, CNTROB, HMGCL, ADM, EGFR, TYROBP, NR1H3, ADARB1, QDPR, CLN3, RAD50, TNIP1, KLHL2, RRM2B, GSTP1, DLX3, MYC, IFITM2, CD24, TLR4, GREM1, PLB1, ERCC1, CTSW, RETN, SLC5A9, MMP21, ZFYVE27, SLC30A9, GYPC, AMHR2
